Paper: PMC8205437
Source: Rummagene, which extracts columns of genes from supplementary tables. Genes are given as human symbols even where the study used another organism, and not in the table's order.

Column: NIHMS1692852-supplement-source_Data_Fig__3.xlsx-3a-Unnamed_14
Genes (11): PSMB8 B2M TAP2 HLA-A PSMB6 PSMB9 HLA-B PSMB5 TAPBP TAP1 HLA-C

Column: NIHMS1692852-supplement-Source_Data_Extended_Data_Fig__4.xlsx-Ext_Fig_4a-Extended_Data_Fig_4a
Genes (9): B2M HLA-B TAP1 PSMB9 PSMB6 HLA-C HLA-A PSMB5 PSMB8
